Gene lists read by software from the paper's tables and supplementary files (Rummagene). Names were converted to human gene symbols, whatever the organism studied; row order is not kept.

Genes (8): IL2 PTEN CXCL10 STAT5A CCR5 LAG3 CSF2 ACTB
Column: ppat.1009533.s003.docx-0-List_of_96_genes_included_for_the_fluidigm_experiments
Caption: **S3 Table**  List of the genes studied.(DOCX)  Click here for additional data file

Genes (8): RCAN2 APOBEC3G IL21 CCR6 GZMB TBX21 CXCR3 MAF
Column: ppat.1009533.s003.docx-0-List_of_96_genes_included_for_the_fluidigm_experiments_1
Caption: **S3 Table**  List of the genes studied.(DOCX)  Click here for additional data file

Genes (8): MAPK3 CXCR5 CCR7 RORC IL21R HAVCR2 BATF TCF7
Column: ppat.1009533.s003.docx-0-List_of_96_genes_included_for_the_fluidigm_experiments_2
Caption: **S3 Table**  List of the genes studied.(DOCX)  Click here for additional data file

Genes (8): BCL2 CD160 IL27 DUSP4 RUNX3 CCL3 TGFB1 ICOS
Column: ppat.1009533.s003.docx-0-List_of_96_genes_included_for_the_fluidigm_experiments_3
Caption: **S3 Table**  List of the genes studied.(DOCX)  Click here for additional data file

Genes (8): IL2RA ID2 DUSP6 MPEG1 CD244 BCL2A1 TIGIT SAMHD1
Column: ppat.1009533.s003.docx-0-List_of_96_genes_included_for_the_fluidigm_experiments_4
Caption: **S3 Table**  List of the genes studied.(DOCX)  Click here for additional data file

Genes (7): IFI16 SH2D1A TNF MYC IL4 CD38 BCL6
Column: ppat.1009533.s003.docx-0-List_of_96_genes_included_for_the_fluidigm_experiments_5
Caption: **S3 Table**  List of the genes studied.(DOCX)  Click here for additional data file

Genes (7): IFNAR2 TNFRSF4 EGR2 IL6R BIRC5 NFATC1 CD40LG
Column: ppat.1009533.s003.docx-0-List_of_96_genes_included_for_the_fluidigm_experiments_6
Caption: **S3 Table**  List of the genes studied.(DOCX)  Click here for additional data file

Genes (8): IFNG NFKB1 EOMES TNFRSF8 BST2 CD69 SIRT1 IL6ST
Column: ppat.1009533.s003.docx-0-List_of_96_genes_included_for_the_fluidigm_experiments_7
Caption: **S3 Table**  List of the genes studied.(DOCX)  Click here for additional data file

Genes (8): BTLA PDCD1 IL7R IL10RA CD74 FAS TNFRSF9 SLC2A1
Column: ppat.1009533.s003.docx-0-List_of_96_genes_included_for_the_fluidigm_experiments_8
Caption: **S3 Table**  List of the genes studied.(DOCX)  Click here for additional data file

Genes (8): CASP3 POU2AF1 FOXP3 IRF4 TNFSF10 CDK9 IL12RB2 STAT1
Column: ppat.1009533.s003.docx-0-List_of_96_genes_included_for_the_fluidigm_experiments_9
Caption: **S3 Table**  List of the genes studied.(DOCX)  Click here for additional data file

Genes (8): IL15RA TRIM5 KLRG1 CASP8 CDKN2A STAT3 GAPDH PRDM1
Column: ppat.1009533.s003.docx-0-List_of_96_genes_included_for_the_fluidigm_experiments_10
Caption: **S3 Table**  List of the genes studied.(DOCX)  Click here for additional data file

Genes (8): CTLA4 CCR2 GATA3 PRF1 STAT4 KRAS IL1B XCL1
Column: ppat.1009533.s003.docx-0-List_of_96_genes_included_for_the_fluidigm_experiments_11
Caption: **S3 Table**  List of the genes studied.(DOCX)  Click here for additional data file

Paper: PMC8112655
